Paper: PMC10354868
Gene lists read by software from the paper's tables and supplementary files (Rummagene). Names were converted to human gene symbols, whatever the organism studied; row order is not kept.

Column: Table1.docx-0-AAGAB
Genes (38): ANTXR2, BLOC1S3, APOE, LRMDA, AQP5, AP3B1, MYG1, ATP2C1, CARD14, ALOX12B, ALAS2, CHRNA1, CD22, CERS3, CDH3, ARPC3, ARHGAP31, CHRNG, B4GALT7, ADAMTS2, ALDH3A2, ADAM17, ATP6V0A2, ATF1, CHRND, ATP2A2, CHST8, ASPRV1, BMS1, ADAR, CDSN, ARHGAP6, ALDH18A1, AXIN2, ASIP, ABCA12, ALOXE3, BRAF

Column: Table1.docx-0-CLCF1
Genes (37): EDA, DSG1, COL7A1, EFEMP2, COL17A1, ELN, COX7B, COL6A5, CREB1, CLDN1, COL3A1, CYP4F22, DSC3, DOCK9, DDB2, DTNBP1, DST, COL14A1, COL5A2, EMILIN2, CNTN2, DSG4, ELOVL4, COL1A2, DSP, COL5A1, EDA2R, EDNRB, CSTA, EDAR, CYP26C1, CTSC, EDARADD, DKC1, CYLD, COL1A1, CTNNB1

Column: Table1.docx-0-ERCC1
Genes (37): GJB6, HPS1, IKBKG, HOXC13, IL20RA, FECH, FBN1, FBLN5, ERCC5, ERCC4, FH, IFT43, IL17RA, HRAS, ERCC2, FLG, HR, ERCC3, GPR143, IFT122, FUS, GJB3, GJA1, IL31RA, ERCC6, GJB4, GJB2, HPS4, IL1RN, EWSR1, HPS3, HPS6, FERMT1, HPS5, HOXA2, EXPH5, FGFR3

Column: Table1.docx-0-IL36RN
Genes (36): KRT9, KRT4, KRT83, KRT17, JUP, KCTD1, LAMB3, KIT, LAMA3, LAMC2, ITGA6, ITPKC, KRT6C, KRT5, INSR, KRT85, IRF2, KRT14, LTA, KLK7, LIPN, LPAR6, KRT6A, KRT2, LMX1B, LMNA, ING1, KRT86, KRT13, ANOS1, LIPH, KRT10, KRT81, KRT1, ITGB4, ITGA3

Column: Table1.docx-0-MAP2K1
Genes (37): MVK, PLEC, MSMO1, PHF11, PNPLA1, PRKAR1A, PORCN, NHP2, PMS2, MYH8, MLPH, OSMR, NIPAL4, MITF, NOP10, PSTPIP1, MC1R, NFKBIA, NIPBL, PLOD1, PIGL, MBTPS2, MYO5A, PIK3CA, MAP2K2, PRKDC, PDE11A, POLH, OCA2, NLGN4X, PAX3, PKP1, NOD2, PDCD1, PDGFRA, MSX1, NLRP1

Column: Table1.docx-0-PTCH1
Genes (37): SLC26A4, RNASEH2A, PTPN6, RNASEH2C, RTEL1, SMC1A, NECTIN4, RIN2, SSH1, SLC11A1, PTEN, SOX18, RNASEH2B, SAT1, SLC4A11, SLC29A3, SLC27A4, SAMHD1, SLC39A13, SLC39A4, SHOC2, PTPN11, ST14, NECTIN1, SART3, SLC24A5, SLURP1, RAB27A, SOS1, PYCR1, RNF114, SLC45A2, RSPO1, STK11, SPINK5, RECQL4, SMC3

Column: Table1.docx-0-STK4
Genes (37): TMC6, TGM5, UROD, TGM1, TREX1, VPS33B, TYR, TMC8, UROS, TINF2, TNFRSF10B, XPC, XPA, TLR1, WDR35, TEK, WNT10A, TSC1, TRAF6, TP53, TERT, TNXB, TP63, USB1, TGFBI, XYLT2, TLR5, STS, VSX1, TSC2, WRAP53, ZEB1, TYRP1, ZMPSTE24, ZNF750, TBXA2R, TUBG1

Column: Table2.xlsx-17C024008_D001_CapNGS_Skin-Skin-gene
Genes (470): PSAT1, ITGA6, SFTPA1, IRF2, CDKN2A, KRT17, COX7B, RTEL1, NECTIN1, KRT19, CTNNB1, STS, COL7A1, NOTCH3, COL14A1, KRAS, DOCK6, ASIP, CDK4, SSH1, NF1, KRT7, TLR1, POLR1G, SHOC2, TYR, SLC39A4, PSPH, CBL, RNF113A, MVD, WRN, CLDN1, HOXA2, NLRP1, ATP2C1, NOTCH1, TYRP1, MVK, MBTPS2, CHRND, PLEC, PRKDC, SMC1A, LAMA3, MANBA, PDGFRA, ATP6V0A2, CTSA, RNASEH2A, USB1, RNASEH2C, NF2, TINF2, TFR2, HPS4, CTSC, ACD, CARD9, XYLT1, SCN9A, GPR143, TSC1, MUTYH, DDB2, ERCC3, NFKBIA, CDH15, DSC3, INSR, EDA2R, PLOD1, HCCS, AQP5, MSH6, DST, SAMHD1, TGM5, MYO5A, TSC2, POMP, PNPLA2, TRAF3IP2, MSX1, FGFR1, SLC45A2, ERCC4, JUP, LRRFIP2, RECQL4, LRRC8A, GLA, IL33R, MPLKIP, RAB27A, DTNBP1, NLRC4, DSP, STIM1, SLC29A3, MAP2K1, STK11, HRAS, KRT13, VSX1, LAMC2, SERPINB7, EVC, GBA1, GNA11, FBLN5, COL5A1, EVC2, NHEJ1, MLH1, MSH2, EMILIN2, GLB1, EDAR, RNASEH2B, PTCH1, NLRP12, EFEMP2, ANOS1, HDAC8, HPS1, MITF, NPC2, GJB2, KANK2, TREX1, ARHGAP6, LRMDA, ALOXE3, EWSR1, POGLUT1, RIN2, DSC2, MAP2K2, TMC8, LCK, EDARADD, BTD, SUMF1, PRKAR1A, TWIST2, ENG, ADAM10, APCDD1, LAMC1, RHBDF2, GNPAT, PTCH2, FRMD7, ELN, KRT86, UROD, POLH, ANTXR2, HPS6, KL, NDUFB11, LYST, NCSTN, FERMT1, SLC4A11, ENPP1, COL6A5, BLOC1S6, PTPRC, XPA, COL1A1, ITPKC, LTA, SLC24A5, DSG4, SLC17A9, TLR5, HARS1, AP1S1, BTK, CAST, SART3, BLOC1S3, RPL21, ALDH18A1, TNXB, ING1, PTPN11, SERPINB8, B4GALT7, HOXC13, KRT9, KRT10, GSN, SLC38A1, LPAR6, CYLD, GJB4, PTPN6, ATP2A2, KLLN, BLNK, UROS, BRAF, PLCG2, ADAMTS17, NIPBL, TRPV3, KRT14, SLC26A4, PORCN, LIPN, ASPRV1, KCTD1, CREB1, KRT1, APC, NHP2, IL2RG, ADAR, POLR2F, RAG2, FIP1L1, VPS33B, CHST8, HPS5, SLURP1, ECM1, CYP26C1, SLC39A13, GNAQ, NOD2, RSPO1, IL1RN, SLCO2A1, SLC11A1, SLC2A10, COL5A2, PHGDH, SOX18, AP1S3, CLCF1, WDR35, NEU1, DCLRE1C, XYLT2, BMS1, B3GALT6, AAGAB, ABCB6, MYH8, EDA, CSTA, RIT1, NRAS, MSMO1, ERCC6, ARPC3, COL1A2, DOCK9, DSG1, SMPD1, ST14, TP63, MC1R, XPC, STAT3, CNTN2, AIRE, AGPS, CERS3, IFT122, ABCC6, TGM1, ADAMTS2, BCL11B, IL31RA, PNPLA1, CD3D, CHRNA1, TBXA2R, COL17A1, HLCS, RAG1, GLI3, STAT1, ZMPSTE24, RAB27B, KRT6C, SAT1, FECH, PYCR1, LMX1B, KRT83, SRD5A3, PAX3, HR, IL36RN, PDGFRB, IFT43, STK4, EXPH5, SOX10, SOS1, CD22, CD79B, TERT, KRT74, EBP, PIK3CA, RAD21, CYP4F22, KRT6B, SUFU, PKP1, PIGL, FDPS, AGA, EDNRB, GJA1, PIK3R1, KITLG, MEN1, AP3B1, NOP10, ALOX12B, SNAI2, EOGT, TUBG1, B2M, PSTPIP1, SAMD9, MTCH1, FGFR3, CFTR, GRHL2, PHF11, KRT4, ELOVL4, TRAF6, ERCC5, DSE, ABCA12, IL17RA, LIPH, ADAM17, HAMP, GNAS, ALAS2, ARHGAP31, ABHD5, FAM111B, IL17F, NLGN4X, SNRPE, LZTR1, GORAB, KRT5, SMC3, NIPAL4, CHRNG, WRAP53, SFTPA2, FBN1, CD79A, SPRED1, HPS3, FUS, GJB3, PTEN, BLM, SLC27A4, OCA2, KRT6A, GTF2H5, PMS2, ARSL, MYG1, PHYH, PDCD1, CDH3, ATP7A, AXIN2, TAT, CHST14, IKBKG, RET, TP53, ERCC1, CDSN, COL3A1, NPC1, SDHD, WNT10A, KRT85, TGFBI, CARD14, LMNA, JAK3, ALDH3A2, SPINK5, ITGA3, SMARCAD1, IL20RA, NSDHL, CHRM3, FLG, KRT81, KIT, MLPH, TNFRSF10B, SOD1, AIFM3, HFE, LAMB3, FKBP14, RBPJ, ORAI1, TEK, GJB6, SLC26A1, CD151, KRT71, DKC1, WDR19, NECTIN4, KLK7, PMVK, NLRP3, ATF1, RAF1, ITGB4, AKT1, SOS2, PEX7, KRT16, IGLL1, ERCC8, KRT2, NAGA, DLL4, ADA, POFUT1, FUCA1, DOLK, PDE11A, LTBP4, POLQ, SNAP29, PSAP, PSENEN, TMC6, HPGD, ATM, APOE, ERCC2, IL7R, COL5A3, ACVRL1, OSMR, ZEB1, PARN, FH, DOCK8, ZNF750, SDHB, NUPR2, NAT8, RNF114
